Paper: PMC9380062
Source: Rummagene, which extracts columns of genes from supplementary tables. Genes are given as human symbols even where the study used another organism, and not in the table's order.

Column: Table_1.xlsx-Sheet1-S1_List_of_m7G-related_genes_form_GSEA_website
Caption: Click here for additional data file
Genes (29): NUDT4, IFIT5, DCP2, GEMIN5, NCBP3, NUDT16, NCBP1, EIF3D, EIF4E, EIF4G3, EIF4E2, NCBP2L, SNUPN, LARP1, NUDT3, NUDT4B, NSUN2, AGO2, NUDT10, DCPS, EIF4E3, EIF4E1B, LSM1, METTL1, CYFIP1, WDR4, NUDT11, EIF4A1, NCBP2
